Paper: PMC11869434
Source: Rummagene, which extracts columns of genes from supplementary tables. Genes are given as human symbols even where the study used another organism, and not in the table's order.

Column: 12935_2025_3711_MOESM6_ESM.docx-6-Genes
Genes (22): ACO1, ANG, AREG, ARNT2, BTG2, CMTM4, CSF2, CXCL8, DYNLL2, EDN1, F3, HPRT1, KLF7, NR6A1, PFKFB2, PTCH1, PTX3, SLC2A1, SLIT2, TBC1D14, TMPPE, WDFY2
